Paper: PMC6007850
Source: Rummagene, which extracts columns of genes from supplementary tables. Genes are given as human symbols even where the study used another organism, and not in the table's order.

Column: v1.xml-Table_2-Gene_symbol
Genes (7): CSN1S1, POSTN, CEMIP, WIF1, GAPDH, VEGFA, COL10A1

Column: v1.xml-Table_3-Gene_symbol
Genes (30): VEGFA, RGS5, IGF2, CSN1S1, COL10A1, PLA2G2A, MRI1, WIF1, OLFML2A, TNFRSF12A, TYMS, ABCC9, NARF, CEMIP, SELENOP, SLC17A9, SPARCL1, DEFA3, ADAMTS14, SGK2, CFD, MMP9, IGDCC4, MATCAP1, POSTN, SOX11, EZH2, COL6A3, TSPAN7, APOE
